Paper: PMC5622184
Gene lists read by software from the paper's tables and supplementary files (Rummagene). Names were converted to human gene symbols, whatever the organism studied; row order is not kept.

Column: fphar-08-00669.nxml--Identity
Caption: Table **2**  Identities of putative proteins targeted by uc002mbe.2IGF2BP1HNRNPABHNRNPDHNRNPA3HNRNPA2B1SYNCRIPA1CFIGF2BP2HNRNPKHNRNPUHNRNPLPEX11A
Genes (12): A1CF, IGF2BP1, HNRNPAB, SYNCRIP, HNRNPA3, HNRNPA2B1, IGF2BP2, HNRNPU, PEX11A, HNRNPL, HNRNPK, HNRNPD
